Paper: PMC12306753
Gene lists read by software from the paper's tables and supplementary files (Rummagene). Names were converted to human gene symbols, whatever the organism studied; row order is not kept.

Column: pgen.1011785.s009.pdf-0-PDD_cluster_3_and_9
Genes (12): CREBBP, GATAD2A, HCFC1, KAT7, KDM2B, KDM4A, KDM5B, KDM5C, MSL1, MSL3, NCOA1, ZZZ3

Column: pgen.1011785.s009.pdf-0-RS_cluster_1_and_2
Genes (23): ARID1A, BRD1, BRWD1, CARM1, CREBBP, EP300, GATAD2A, GATAD2B, HAT1, KDM2B, KDM3A, KDM4A, KDM5B, KDM5C, KDM6B, KMT2B, NSD3, PBRM1, RUVBL1, SETD1A, SMARCC1, TAF5L, UHRF1
